Paper: PMC10630881 (part 1 of 2)
Source: Rummagene, which extracts columns of genes from supplementary tables. Genes are given as human symbols even where the study used another organism, and not in the table's order.

Column: EMMM-15-e18367-s006.xlsx-Dataset_EV4-Gene_expression_from_human_data_GSE48452_mapped_on_to_the_NASH_network_genes_reversed_in_the_prevention_model
Caption: in two studies (Ahrens et al, 2013; Fujiwara et al, 2022; Fig 3F, Dataset **EV4**)  Dataset EV4  Click here for additional data file
Genes (1591): AGGF1, ZFY, EML3, ARHGEF6, NOP14, CDA, PSENEN, MYO9B, PLEC, NDUFB11, CORO1C, ISG20L2, PELP1, TRA2B, ACAD10, CRBN, CPSF3, EZH2, TMEM60, XPOT, TGFB2, NOL8, DDX52, CD36, RBM14, ACBD6, LIG3, SNTB2, ABCC6, DARS1, RSL1D1, SLC37A2, SPPL2A, PTRH2, TP53INP2, SF3B2, MYCBP2, NHLRC3, KDM4B, YTHDF3, CAB39L, ASXL2, UBP1, RPL22L1, PECR, USP1, MAP4K4, CEBPD, P2RY2, BRD4, MAN1A2, AKAP7, PTPRE, BLTP3B, TMTC1, GCLM, FXR1, TRADD, TBXAS1, NUP210, NOL11, GNAZ, AIF1, SMARCD2, CBL, GTF3C6, UAP1, PSME1, CCDC61, PGM1, ZCCHC2, GYPC, KIAA1958, MICOS13, SWAP70, COL27A1, AZI2, GADD45G, ZBTB6, STIM2, SCLT1, RBM39, OTUD4, IP6K1, NAPG, ZBTB4, ACVR1B, HEATR1, GNG11, OGA, HPRT1, TMX1, GIMAP8, CPSF4, SLC39A3, GPR155, LLPH, MPHOSPH10, ARHGEF2, EI24, CASKIN2, NUDT12, LRP6, CD300LF, BTF3, USP22, CD52, INO80D, JTB, ESF1, SYAP1, YWHAQ, GTF2B, SPTAN1, ABCG1, SLC5A3, IMMT, NCKAP1L, ELMOD3, THSD1, NDUFAF2, PTPRC, WBP4, DCUN1D3, GAN, CCDC59, RRP36, MORF4L1, MIER3, ZNF706, CEBPZ, USP25, PSMD3, ACADM, SLC20A1, KDM2A, DNMT3A, HLTF, PDK1, AP3D1, ANKRD11, SBDS, SMG6, NUP50, SUMF1, SAT1, CNOT6L, OSBPL9, TNK2, ADAP2, MFF, DNAJB14, ANKMY2, PCMTD1, GOPC, COPS6, AKAP10, AXL, DOCK4, EXOSC5, TMEM86A, UTP14A, FIBP, VIM, ARMCX3, ZMYND11, JOSD1, PPP2R2D, CHD4, MAEA, PDE7A, NUDT21, FCHSD2, DENND1A, CTDSP2, HAX1, LPAR6, BBS4, FXR2, GNG5, OXNAD1, FCHO2, DNAJC16, TCEA1, ETHE1, BRWD3, BPTF, SLC16A1, S100A16, TANC1, PTDSS2, NID1, DTNBP1, TMEM129, GCLC, MLF2, CEP164, SLC37A4, TRIO, TIMP2, TGM2, XPO4, GALNT6, ELOVL5, UPF1, RBM26, TPD52L1, RAB27A, PCDH17, GATAD2B, SEC61G, AFF1, BLZF1, D2HGDH, DNTTIP2, RPP40, TXNRD2, IRAK4, LPIN2, MIB1, RELB, THOC2, PRDM1, ATF7IP, RBL2, HCLS1, HCK, IPPK, TNFAIP2, NRBP2, LSP1, ABHD2, GPR108, DVL1, EDC3, PRC1, USP30, SLC25A40, NOPCHAP1, INHBA, FXN, VKORC1L1, TMED9, WDR37, FRMD4A, ATG10, WDTC1, LPCAT1, SRSF9, NXT2, CYRIA, FLRT2, EHBP1L1, RC3H1, MYO10, SPRING1, DST, SACM1L, PLEKHO1, BCL11A, RAD50, ECM1, TNRC6A, RRBP1, SKP2, NFYB, LSM14B, CCDC88A, PAM, TOP2A, PLD3, MTMR2, UHMK1, EIF1B, SLC39A14, POLR2E, CD84, NTAN1, KLF6, AKAP9, NOP56, SLC30A1, ELAC1, PDIA5, PEX11B, MAML2, CDS2, PANX1, COX6A1, FLI1, VPS52, UFM1, YES1, NEK9, SPTBN1, NUCB2, TIMM44, LPGAT1, SAC3D1, SMAD7, CAPG, SIK2, CLMB, IFT88, SBF1, EFEMP2, TTC14, CALM1, FBXO3, PRPF40A, FAM3A, IRF9, HSF1, SLC17A5, GSK3B, GUK1, CAMK2G, MRPL13, CLIP1, EXOC3, ENOX2, ZMYM5, RTN4IP1, ZZZ3, ZRANB2, BAG4, TOPBP1, SSB, SCARB2, MEGF9, TP53BP1, IRF7, KBTBD4, NDUFS8, KLF9, ASB8, IKZF5, DOCK5, CEBPG, TUBD1, PTPN4, METTL9, UBR1, SRPRB, KPNA3, B4GALT6, USP18, MBD4, CTSS, JAK1, ZNF324B, CRK, UBE2E3, MON2, DIXDC1, ARID4B, RAC2, GOLIM4, RAB14, KRTCAP2, SBNO1, ANXA4, ST3GAL5, RANBP2, PPFIA1, BAZ1A, CDKN1A, PMS1, CD63, CSF1, TREM2, ROCK1, RAB10, SEPHS1, MASTL, SSR4, SERPINB1, TLK2, CYP2R1, AKT3, GNPDA1, PIK3C3, LIN52, WIPF2, FBXW7, CREBL2, EDF1, RNF20, ZBTB10, FBXO38, NUMB, SOX5, MAP2K7, BAP1, PANK1, THADA, MRPL9, FASTKD1, IRF8, CARHSP1, ALCAM, ERF, USP15, PCNP, SH3BP5, MRPL46, MKS1, KIAA0232, YOD1, FBXL17, DDX60, S100A8, ARHGAP30, DLC1, LUZP1, ARFIP2, PUM1, MIF4GD, HTATSF1, SPN, SNRPB2, NFKBIE, MAP3K4, ATP6V1C1, PIK3R1, ARID4A, SFXN2, TUT7, TRIM14, NFATC3, SF3A2, CAV1, MRPS35, PPIL4, PCBD2, PINK1, VAT1, CNOT12, PALS2, TAF8, EIF4E, ALG11, BCL2L11, CUL5, VPS13C, DKC1, GAB1, UFC1, LGALS3, GPD1L, PIGO, STRADB, CREBZF, DAZAP2, UROD, PDGFA, RENBP, CDK5RAP2, HAUS2, UBA3, UBE2S, PMPCA, GTF3C4, FAM193B, MRPL2, SPI1, PCNA, PDCD11, GSTM4, ALG8, PAWR, CKB, SCAMP1, RPUSD3, ZCCHC24, PAPSS2, NGFR, TUSC2, VPS4B, ZMIZ1, ACAT2, BNIP3, BOP1, MAP4, ARL4C, NCSTN, EARS2, CYP7B1, TCP11L2, NDUFV1, DVL3, MFSD2A, RPS27, GTPBP4, ALS2CL, SLC27A2, RBM27, USP16, TOX2, AVPI1, TAGLN2, CYTH1, QRICH1, DDX56, SOX12, TOP1, SARS1, VKORC1, SLC44A1, EIF3J, ANP32B, TUBA1A, RIPK1, KLF3, SERP1, WWC2, NUFIP2, UBE2N, PLXND1, EEA1, PIGN, FASTK, VPS13B, CEP250, EML4, GNA13, CSF2RB, SLC31A1, C2CD2L, IL1RN, QARS1, CX3CR1, MAGOH, TTC39B, MTFMT, TEAD1, DLG3, ROCK2, HAAO, PTPN1, EHBP1, ZC3H18, S100A11, KLF10, MIB2, PXMP4, CSE1L, R3HDM1, RAPGEF2, CENPH, CAD, SQSTM1, SART3, GDF15, TMEM41B, CHID1, OVGP1, EMD, BCDIN3D, SP140, LBH, TUBG1, AFG2A, SLC15A4, DRG2, SPATS2, HARS1, POLR3K, STK11, SPECC1, ZC3H12C, ZNF326, FTL, SLCO2B1, CYTH3, CDK18, FIZ1, THOC7, MYO5A, BMP2K, DERL2, ARL4A, SLC16A2, TBL2, ZNF34, RAB9A, NOM1, CLASRP, CPAP, PMEPA1, NDOR1, TIMM9, ZYG11B, SPCS1, MRI1, PLEKHJ1, LRRFIP1, IGFBP4, ABTB1, GPNMB, REXO2, CERK, GRK4, FBXO22, CDK13, CCND1, ABCC5, BATF2, GNPAT, OASL, ZC3H13, CCNDBP1, RPL14, ABAT, REST, MYOF, CDK5R1, EIF4EBP2, BCAR3, IMP4, FAM114A1, ZNF76, IGSF6, ADCK5, ZBTB44, NR2C2AP, MTMR4, NUBP2, PGM3, SRRM1, ATP13A2, MRPL36, GSTO1, NSF, COL4A1, YTHDF2, IL6R, ZDHHC21, MTMR6, ATE1, TAOK3, HAPSTR1, COMMD9, ENPP4, PPCDC, SETX, XAF1, UBN1, FDFT1, RPL3, NUBP1, PSAP, BOD1, NRIP1, FBXO11, FAM133B, LTAP1, SMC3, SYNJ1, TSC22D3, RFK, LTN1, GRB2, DNAJC21, GDPD1, RALGPS2, IPO13, RPAP3, RGS2, GTF3C3, NCEH1, BRWD1, FPGT, POLR1D, DAD1, GNGT2, UBN2, ANKRD12, COX5B, IFTAP, MEX3C, DSTN, NBEAL1, SETDB1, TXLNA, ERGIC1, ASAP1, ZW10, SMARCA5, RPL15, DNAJC3, RPF1, PARVG, SLX4, MORC3, CALD1, INPP5B, KLHDC2, KCTD9, RAPGEF3, RSBN1, ARF6, SLC45A3, SRSF11, ACTR1B, ZNF22, IFI44, LAP3, FAM120A, CNOT7, IER3IP1, TRAK1, TCF20, TAX1BP1, EFR3A, MCAT, ANKRD52, PERP, FURIN, MRPS2, SLC4A7, SLC9A6, UBE2Z, BCLAF1, ZKSCAN1, PSMG3, ERP44, SERPINB9, FBXO7, IARS1, ANKRD1, RPS6KB2, KLF12, SNRPB, DIAPH1, TAPT1, CHCHD5, SNW1, PARVA, TEP1, KCNK5, SFXN1, TNS3, RNF150, SETD7, TTC32, NRAS, TATDN1, NDUFS6, MACROD1, DPM1, MTX3, EIF4E3, SERPINA1, TLK1, TWF1, ABCC2, NARS1, DDX5, TPM1, LSM12, UTP18, NOLC1, UBE3A, MORN3, DNAJC17, MEAF6, GOSR2, GJB2, STAG2, NFKB2, EXOSC9, CHD1L, SHMT1, MIA2, CALR, GCC2, ICMT, SHMT2, C5orf24, TAB2, RSRC2, DGCR8, MAF, WWP1, RNF213, ADSS2, RLIG1, GOLGA4, USO1, NIBAN1, GLMN, ZEB2, MRPL34, ABCA3, PDZD11, RWDD4, UGP2, NARF, ABCC10, H2AZ2, FNBP1, RASSF8, PIK3R4, POLB, ACO1, XPA, HAVCR2, MCCC2, MAD2L1BP, NRN1, AGL, DHX57, SLC46A3, PRMT6, MDM4, ANXA5, FGD6, ALKBH8, GUSB, SNX11, TSLIG1, PHAF1, SCARA3, MAPK1IP1L, PRNP, MRPS9, MAP3K1, KIF13A, RNPC3, PBX2, SRM, ERCC2, ISG15, ABHD14A, NOTCH2, ZNF180, PTPRJ, SCAMP2, PDP2, DDX55, SRSF6, UBE2Q2, SOAT1, GKAP1, AKAP13, BAZ2A, DDX10, REXO1, RASAL2, LRRC40, EGR1, MAGI3, CDC37L1, THAP11, CUL4B, TMBIM1, SNX30, COMT, FCER1G, LGALS3BP, NOL7, ESCO1, TCF4, CD163, ITSN2, FKBP3, PLD6, ZNF740, DDX21, SLC41A2, SRP68, SLPI, MLLT1, DOHH, CCZ1, LMAN1, ANXA2, TXNRD1, CPEB2, CTSZ, SLC27A1, ACTMAP, NR2C2, PEX19, TRIP11, WBP2, ATP11C, FUBP1, DCUN1D1, SF3B3, WNT5B, HIRA, CENPK, SRC, PLEK, RHOC, CSNK2A2, LNX2, ODF2L, PHB2, CENPW, PXN, ATP7A, SMARCA2, ZBTB5, AP3S1, PRKAG2, MCEE, LUC7L, HIVEP3, FNBP4, ATG16L1, PSMA6, RPL35A, ACSS3, PDE12, HARBI1, TMEM192, TRPM7, TJAP1, CDC40, GPHN, RPAP2, MED13L, ZBTB40, OFD1, HNRNPD, PPP1R3B, CUL2, GLRX3, YY1, SP3, GARRE1, AP1G1, ZNF777, RB1CC1, DYNC1H1, PRPF8, RHBDD1, RBPMS2, BCL10, VCF2, ZNRD2, FCSK, SKIC8, SERBP1, SRBD1, SNAPC5, FHL3, DOP1B, COQ2, MYO18A, EIF4G3, C15orf40, ITGAM, ADRA1B, TUBB6, ARF3, TMEM201, CMPK2, MUS81, RBL1, CALM2, PURA, ADAR, UQCRH, SBF2, CIAO2B, LUC7L2, MBNL3, ATL2, TIMM22, SLC67A1, AIM2, TFR2, HECTD1, SLC44A2, ANP32A, PRDM10, JUN, TLN1, PPP3CA, CYB5B, PARL, YAP1, SRP9, HMG20A, ALDH9A1, ELP2, ARHGDIA, CFDP1, SUPV3L1, SNRNP40, SMARCC2, ITPR1, TLE5, CRY1, OSGEPL1, MBD3, PTPN2, CAP1, RALB, CWF19L2, GABARAPL1, LPL, NTM, SLAMF8, PATL1, MNAT1, SRR, RDH14, PJA2, TMEM106A, BTBD3, SLC25A3, RBM22, FILIP1L, SHISA5, BLTP1, RAD21, WNK1, PAPSS1, HNRNPA3, CDC27, DDX6, SRGAP1, TARS2, SNAPC2, RNF6, IL18BP, SIL1, LEAP2, VCPIP1, MYH9, FANCM, ASF1A, LY6E, IMMP2L, RNF111, CDYL, ARMC1, METTL8, RSAD2, COQ9, RNF215, KLF16, TCIRG1, UBAP2L, CLK1, HEATR5B, ACAP2, ABCB10, CEP290, EIF4G1, BRD3, PIK3AP1, CXCL14, PLCB2, GNAI2, CCDC50, PNPLA2, KTN1, CYBA, RPS6KL1, MAGIX, GPR137, CDK10, PSMA7, CPSF7, ECSIT, HSD3B7, CALCOCO1, KIF16B, FLNA, ZNF32, PDPR, STIM1, CALN1, PSMA3, FBXO31, BCL2, NR3C1, RABAC1, VMA21, CANX, CARD10, DGAT1, CCDC107, TNKS, INTS5, LRRC8A, SCAPER, ISOC1, CPT1A, NVL, MED22, EIF4EBP1, CAPN10, NDUFA6, MDN1, EPC2, PEX3, FAM162A, HAUS8, CRNKL1, AARS1, FABP5, MED4, PRP4K, NCOR1, CLU, COPS8, SIAH2, CRTC3, ZCCHC7, ACBD3, FGL2, DNM2, GIN1, SLC75A1, XRCC2, MAP1LC3A, FKTN, RAB22A, WIZ, TRAP1, CLCN5, WDR82, SLC25A11, PIAS2, CREB3L2, PTP4A2, EPHX1, ASH1L, DUSP7, ACTB, THAP7, RFC1, TMOD3, AIFM2, GOLGB1, UQCRC1, MAP2K4, TRIT1, ATPAF2, BACH2, PEX6, UBA6, NUCKS1, PDLIM5, PHRF1, RASSF4, XYLT2, CCT3, BTC, TMEM109, MSRB2, CSNK2A1, KLHL21, JUND, PSME3IP1, GSPT1, EEF1E1, AIMP1, ARL5A, CCDC127, TP53BP2, PPARA, ZNF664, CCT8, TARBP2, ZNF787, ZNF292, NSD1, PRDX4, COPG2, CAMK1, ERC1, TTC7B, RRAGD, FKBP5, HECTD3, SCD, TMEM69, TECPR2, PARP3, GINS4, CABLES2, SLC35A1, MFHAS1, GTF2E2, FAM89A, TES, TRHDE, TRAF4, ADCK1, NUDT6, ROBO1, NAGS, TNRC18, NXT1, PLCB1, RASGRP3, DIAPH2, DYNLL2, WDR26, STAT1, GATAD1, AHCY, RPP14, SSR3, CTSD, PDHX, PSMD7, ZFAND6, TK1, N4BP2L2, HDGF, INSR, TAF3, RAB11FIP2, MTMR10, TUFM, TAP1, C1orf52, ATP6V0D1, EXOSC4, PHACTR1, FTO, NFE2L2, ZDHHC4, NANP, CCDC66, SLC35B1, MCTS1, SERPINH1, MTA3, MTFR1, BTBD7, VMAC, MCL1, PHF14, FAU, NBR1, AMZ1, CLTB, TULP4, NDUFS1, CRYL1, ADSL, HMBS, TRMU, JMJD1C, HEATR5A, S100A9, WDR53, TIPARP, FARS2, GLUL, SLC30A7, BMPR2, RFXAP, PIK3CD, USP39, TET2, GDI2, HERC1, PNN, HINT3, IZUMO4, COPS2, KRT18, MVP, GTPBP8, NDRG3, TRNT1, GLCE, MAP2K5, ZNF202, NUP88, TMEM215, LRP1, ZNRF2, TRMT5, RAB11B, PTPN12, IBTK, PDZD8, MPV17L, ITIH4, HERC6, ELL2, LYRM2, PROK2, LANCL2, AUH, MSR1, MRPL18, MYLIP, WTAP, TPRKB, DNAJC2, HIPK2, ZNFX1, MYH10, COPE, BASP1, PTMA, SLC35B3, HERPUD2, MIER1, ARGLU1, WRN, IL10RA, SGCB, TIMP3, SPAG7, ZNF764, ZBTB20, MTMR3, PRPSAP1, SUOX, FGD4, ARB2A, SLC15A3, CYTH4, NUMBL, ATP13A1, RMND1, VDAC1, SYNGR1, KRAS, TMT1A, MZT2B, XK, PPP2R5A, ARID5B, CHPF2, TYROBP, ACAA2, PINX1, CSNK1D, DBT, NDST1, NIN, LONP2, PARP2, PALLD, DBR1, ZC3HAV1, GLOD4, CFL2, EPHB2, NDUFAB1, MSN, KATNA1, CASP7, GPR180, C2, SPSB1, HTRA1, PFAS, RPN1, UBXN2A, PSMA2, FOXO1, SPC24, CHLSN, SETD2, SAR1B, SMPD1, TMEM63A, TAF10, ZNF503, TSPAN33, ARL6IP1, RBBP9, PRKRA, MRPL10, TAF7, CHCHD2, CRCP, PGGT1B, GBP2, MAML3, MLH3, CILK1, ABHD15, BAG5, HMGN1, CNOT4, CIAPIN1, PEX16, STK10, PNPLA7, HACL2, OTUD6B, DUS4L, CTSB, PTPN6, SLC6A8, INO80, POLR2B, ARL2BP, SYNCRIP, GLE1, NDUFV3, SCRIB, ASH2L, HUWE1, RBP1, ZNF598, GPR137B, TPCN1, PPFIBP1, TUBA1B, PAFAH2, MRPL55, ANKRD28, DMWD, WDR77, TENT2, C6orf136, ATG12, USP9X, ARHGAP25, PLEKHM2, GBP3, SCFD1, IPO7, KIAA1549, LETM1, C12orf43, SYK, PCMTD2, COMMD4, GLG1, NIPSNAP1, ACTR8, EIF1AD, FMR1, TXNDC15, IFT52, SRP72, PSMC1, TINF2, MTCH2, ARPC1B, ITCH, IL1R1, NPC2, BIRC3, CREBBP, DNAJC25, BTAF1, PPP2R5C, IWS1, VPS13A, UIMC1, KIAA0586, SCPEP1, USP8, AIFM1, RDX, PARP14, RNF44, VTI1B, CYP4V2, NOP10, SMC2, TXLNG, LAGE3, CEP57, GLRX, CBR4, TTF1, LIPT1, RALGAPA2, ZMYND19, DMD, NINL, SRSF7, BAZ2B, GALNT7, COTL1, HMGB2, MAPK9, TEX261, DHX30, MYO1E, KLHL22, HEMK2, ATG5, CCNY, MKRN2, UTY, ARL13B, DCAF13, ANGPTL4, HSD17B10, UBA2, PTPN11, XPNPEP3, LRWD1, VPS26B, XPO6, ABCA1, FGFRL1, ATP2B1, HSPA4L, LRRC58, NASP, RPL30, DAG1, RDH10, PDCD4, EPM2A, VAV1, HELZ, DGKD, CELF1, GOLPH3, RAB13, EFTUD2, STK35, RTP4, SMYD5, PLD4, SLTM, NPLOC4, POMT2, C6orf89, ID2, NDUFB9, RGS1, CFAP68, HK2, COMMD3, BZW1, SNX25, FAM91A1, HMGN2, SVIL, CEP170, GNL2, GNL3, ARHGAP42, NOC3L, SUPT6H, HNRNPR, LAPTM5, TMEM160, TMEM161B, ATXN2L, ANKZF1, L2HGDH, NDUFA3, CDC25A, NDRG2, FOXO3, CXCL16, CCNL1, HIPK1, SDHB, LRG1, UBASH3B, MED13, ADI1, ANO6, TSC22D4, INTS7, PHYH, COX6B1, NSUN3, ABI1, CSRP1, MLLT10, KDM3A, BTF3L4, ATMIN, PER1, UPF3A, TAOK1, MARCKS, GSTK1, ZKSCAN4, ZHX1, C17orf75, CPSF2, CNBP

Column: EMMM-15-e18367-s006.xlsx-Dataset_EV4-Unnamed_2
Caption: in two studies (Ahrens et al, 2013; Fujiwara et al, 2022; Fig 3F, Dataset **EV4**)  Dataset EV4  Click here for additional data file
Genes (1596): COQ2, RANBP2, LAGE3, SBNO1, ETHE1, CEBPD, LPAR6, TP53BP2, TLE5, IRAK4, D2HGDH, DUSP7, MCTS1, USP8, DNMT3A, IGSF6, FCSK, SERPINB1, MTMR6, ZKSCAN4, CENPH, BTAF1, CHD1L, RPS6KB2, ITIH4, TEAD1, EPHB2, TUBG1, MAF, NOL8, ATG10, ZC3H18, PDPR, KIAA1549, ACAT2, NR2C2, SCNM1, AXL, MAP2K4, RPL14, CLCN5, PRC1, NDRG3, TAPT1, DNAJC25, HEATR1, NOTCH2, SLC35B3, RAC2, CLK1, SLAMF8, PIGN, FCER1G, RPAP3, GNAZ, NR3C1, TRMU, ZBTB44, CD300LF, PHRF1, FLNA, RASSF4, TPRKB, PEX3, ACTR1B, NTM, THAP7, DVL3, BLZF1, AGGF1, ABTB1, PPP2R5C, PNPLA2, FBXO7, DGAT1, NID1, LETM1, STAT1, COQ9, ASF1A, LPL, SOAT1, CAP1, TTF1, MRPS2, TXNDC15, WWC2, NFE2L2, FABP5, YAP1, TRNT1, SAT1, BRWD1, VIM, PTDSS2, PIK3C3, PSMA6, CALM1, RC3H1, YOD1, RNF44, COPS2, PDZD8, TOX2, ANO6, CRY1, TMEM201, PDE12, MAP2K5, PSMA7, AIMP1, TLK1, CTDSP2, PARL, EEA1, VPS13B, HAUS2, MYO9B, EFTUD2, PARP14, OXNAD1, CCNDBP1, TINF2, SIAH2, CMPK2, MRPS35, PAFAH2, JMJD1C, MTMR10, SETX, PXN, GARRE1, HIPK1, TATDN1, RRP36, ZRANB2, ISOC1, SLC27A1, IWS1, ZNF664, AKAP9, S100A16, NFYB, NDST1, FIBP, CABLES2, KBTBD4, ESF1, MARCKS, TJAP1, SBDS, ROBO1, PPFIBP1, MNAT1, CKB, RPS6KL1, FTL, NUDT6, RGS2, ZDHHC21, ZNF503, REXO2, GNG11, ARHGAP30, SLC27A2, SETD7, TMEM129, FAM3A, PAWR, PDLIM5, YY1, SCLT1, GSTM4, SCPEP1, SCARA3, GLRX, PDK1, RTP4, RSAD2, BMP2K, TMOD3, SSR4, MTMR4, SACM1L, TWF1, SLPI, ARID5B, ARHGDIA, TMEM86A, XK, TNK2, CHID1, OASL, ZDHHC4, SRP68, CCDC59, TMEM192, TXLNA, GJB2, DNAJC21, GATAD1, PRDX4, S100A8, SLC15A3, SRRM1, CYTH3, GOSR2, RASAL2, PLEC, KTN1, BMPR2, DOCK5, CPEB2, CYP2R1, CDC37L1, ARMCX3, HAVCR2, MT-ND2, NSF, CLMB, CYP4V2, ESCO1, RAB27A, ZCCHC7, SNRPB2, CTSS, POLR1D, ANKRD1, LPIN2, AIF1, TMTC1, CEP250, ATMIN, SEPHS1, ANKRD52, EXOSC5, LLPH, PMS1, AIFM2, HNRNPD, LAP3, PLCB1, ZCCHC2, GLE1, PIK3AP1, FRMD4A, UBE2Q2, NOM1, CREB3L2, TNS3, GSTO1, JTB, TCP11L2, ADCK1, RNF150, DCUN1D3, C6orf89, ALCAM, ANKMY2, HCK, NDUFS8, MFHAS1, RFK, HK2, ALKBH8, INTS5, SMPD1, SUPV3L1, GPR180, FLRT2, DLC1, CARHSP1, PER1, ZZZ3, TIMM44, INO80D, METTL9, EGR1, AP3S1, SCAMP2, MPHOSPH10, ATP2B1, HARBI1, BZW1, ATXN2L, MRPL34, FBXO22, SCAPER, KDM3A, HSPA4L, PSME3IP1, TPM1, BTF3, KCNK5, RBPMS2, CAMK1, GNGT2, PEX19, GPR155, PHYH, RRBP1, SLC41A2, NPLOC4, MT-ND5, GLRX3, VCPIP1, RFXAP, NUP88, SHMT2, KIAA0586, MRPL9, ZFAND6, NDUFB11, ACO1, LRRC8A, ELMOD3, MFSD2A, KLF16, MTMR2, NOP56, SRP9, SH3BP5, UGP2, RBM22, CCT8, MTFMT, HAPSTR1, SLTM, SIL1, ATP6V0D1, ABCC5, AIFM1, SMC2, HACL2, SLC6A8, SYAP1, SF3A2, NDUFAF2, STAG2, MLF2, SRM, HEMK2, ECSIT, CASKIN2, NDUFB9, TAB2, FPGT, RAB10, IL18BP, KDM4B, TARS2, NSD1, ASXL2, CPAP, CSE1L, ATG5, AFG2A, ITSN2, CDA, PHB2, MTX3, THADA, GTPBP4, NXT2, MTCH2, BCL2L11, TTC7B, PIK3R1, RPL15, SPAG7, GPHN, POLR2E, FXR1, KATNA1, ZBTB40, RDH10, CDK18, ANP32A, MAGI3, SRGAP1, RNF215, GUK1, CPSF7, PINK1, TMEM106A, GNG5, DNTTIP2, CCDC107, NINL, RLIG1, CNOT4, MAP3K4, ATPAF2, FAM162A, ABI1, ARMC1, ICMT, VPS13A, ABHD15, TECPR2, XPO6, TMEM160, ZCCHC24, RAPGEF2, MON2, NEK9, GOLIM4, CD63, TMEM41B, TBXAS1, USO1, ERGIC1, KLF9, SWAP70, CXCL14, CFDP1, ARHGEF2, GTPBP8, TRA2B, IPO13, JUND, GRB2, PTPN12, DPM1, SLC31A1, ATG16L1, ZBTB5, TUSC2, GDF15, MUS81, FGL2, RSRC2, MORF4L1, MDN1, ENPP4, BAZ2A, MRPL18, PEX6, STRADB, SLC35A1, RPF1, UTP18, ZNF22, TCF4, CUL2, HSF1, PLEKHO1, PCDH17, RDH14, MACROD1, KIAA0232, ACBD6, TTC32, MORN3, TRMT5, CNOT6L, RNF111, PSMD7, IFTAP, CFL2, MAP3K1, GPNMB, HNRNPA3, CRCP, THAP11, ABCB10, UAP1, NASP, TK1, TENT2, XAF1, CLASRP, KLF10, PAPSS2, PRKAG2, PANK1, USP16, TRAK1, ARID4B, TXLNG, UBN1, COMT, DCUN1D1, HEATR5A, SNX25, CPSF4, SLC45A3, UHMK1, POLR3K, CAV1, TUBA1B, ROCK1, RAB9A, DAG1, RAB14, BRD4, RASGRP3, ANGPTL4, CPSF2, JOSD1, NVL, AARS1, LONP2, LUC7L2, LMAN1, ZW10, MYH9, EPHX1, CCDC88A, ELP2, DOCK4, FBXL17, NDUFS6, MTA3, C15orf40, PTPN6, ARF3, DOP1B, RBL1, FILIP1L, PRMT6, SNTB2, AP3D1, ZNF34, ARFIP2, MYLIP, ACVR1B, CUL4B, NCOR1, GCC2, S100A9, PAM, EIF4EBP1, SLC5A3, BAZ1A, KPNA3, ZC3H13, UROD, LRRC58, NRIP1, EARS2, ERC1, C12orf43, TNRC18, HTRA1, RABAC1, CEBPZ, DDX10, UBE2Z, MYH10, COL4A1, ZNF32, MRPL55, CCND1, DNAJB14, IRF9, PSMA2, FAM120A, HAUS8, PDP2, ARL6IP1, ABCG1, GRK4, DHX57, GOLGB1, ACTR8, ZNF706, MCL1, TAF7, SBF2, GBP3, LANCL2, SLC30A7, PIAS2, MTFR1, CDC27, NUP210, USP18, BTBD3, ARL2BP, KLF3, NUBP2, IZUMO4, SPTAN1, RAD50, PRDM1, MAP2K7, CRK, NAPG, ARHGAP25, PROK2, DTNBP1, TOP2A, ABCA1, CALR, BACH2, SPN, PRNP, HSD3B7, SMARCC2, HAAO, SERPINH1, PPP1R3B, TAX1BP1, DVL1, TUT7, MIER1, NTAN1, LRRC40, PARVA, ERCC2, SETD2, CAPN10, ECM1, CD36, SAR1B, HECTD1, TGM2, GIMAP8, CDS2, GADD45G, THOC2, HERC1, FOXO1, DDX52, BIRC3, PMEPA1, USP15, PINX1, SUMF1, C6orf136, IMP4, MBD4, SPTBN1, ALS2CL, DIAPH2, NOL7, LUC7L, NUMB, GNL3, SNW1, TARBP2, PPP2R2D, KIAA1958, DBR1, HIRA, TCF20, ALG8, LPCAT1, SRPRB, RPUSD3, CENPK, MCEE, FGD4, IFT88, VKORC1L1, CRNKL1, P2RY2, GNPAT, QRICH1, PJA2, NUMBL, SQSTM1, PDCD4, UQCRC1, IRF7, MFF, FGD6, BLTP1, C2CD2L, PGM1, TTC14, WNK1, AUH, MAD2L1BP, PRKRA, YTHDF3, XPNPEP3, SLC20A1, HMBS, RBM27, DCAF13, MYO1E, UTP14A, ZMYND19, WDR82, SRSF9, WTAP, DAD1, GSPT1, MSN, ANKRD11, UBE2S, NCSTN, HLTF, TSC22D4, USP1, TMEM69, BTBD7, RALGPS2, POLR2B, UBE2E3, SNX30, GOLPH3, MIER3, ASAP1, TPD52L1, TFR2, BCAR3, CREBL2, FURIN, FBXO31, PRP4K, TOP1, RB1CC1, C17orf75, WDR26, CPT1A, RBM26, TPCN1, EIF4E, TYROBP, ADCK5, OFD1, UFM1, GKAP1, MRPL46, AKAP10, PNPLA7, NUP50, ADSS2, CDYL, IBTK, TMT1A, SFXN2, FAM91A1, DNAJC2, EHBP1L1, PCMTD1, TREM2, FNBP1, RPL30, ARGLU1, MORC3, DHX30, SLC75A1, CALM2, WIPF2, TNRC6A, DYNLL2, TEP1, ZMIZ1, GCLC, CTSZ, FIZ1, NGFR, GATAD2B, COPG2, MAP4, XPA, MYCBP2, DNAJC17, TUBA1A, WWP1, ANP32B, SLC67A1, MTMR3, CRTC3, PANX1, LY6E, FAM89A, IER3IP1, SERPINA1, EIF4G1, BCDIN3D, ANKRD12, ACBD3, MDM4, ADI1, LSM12, KLHDC2, IMMT, SNRNP40, PPARA, CCDC66, SETDB1, AKT3, REXO1, NPC2, PTPRE, TMBIM1, FANCM, PHACTR1, BCL11A, RHOC, CDK5R1, PTRH2, ZKSCAN1, INO80, SLC44A2, SLC9A6, UBP1, BRWD3, SRSF11, CLTB, ITPR1, MED4, LEAP2, CREBZF, TRAP1, HTATSF1, BASP1, DGCR8, ABHD14A, TXNRD1, IMMP2L, GBP2, USP22, RDX, PSME1, USP25, UBE2N, GLG1, GLOD4, ANKZF1, CENPW, LBH, CBL, MBNL3, KLHL21, KIF13A, OTUD6B, RWDD4, DIXDC1, OSBPL9, CYBA, NUFIP2, SLC4A7, CCDC61, GNL2, BCL2, ZFY, IL1RN, MCAT, NOPCHAP1, MAGIX, BAP1, RSBN1, LRP1, AVPI1, SCARB2, ISG20L2, VCF2, IPPK, ITCH, ZNF202, CEP290, FCHSD2, ADAP2, EIF1B, ARL4A, COX5B, WBP4, CERK, NSUN3, PLEKHJ1, DERL2, ZNRD2, LIG3, CWF19L2, FBXO3, ZBTB10, MRPL2, MYOF, UBAP2L, BNIP3, DST, TIPARP, RELB, NOL11, MBD3, LRWD1, HARS1, ASH2L, ZEB2, CX3CR1, DSTN, HDGF, IRF8, IPO7, CEP170, GALNT7, CCZ1, SIK2, CHLSN, PMPCA, AFF1, SCRIB, RALB, TAP1, ZNF180, CCDC127, ATP13A1, TAF3, KRT18, GINS4, STIM1, ATP7A, TSLIG1, BCL10, GAB1, SGCB, LAPTM5, EPM2A, ODF2L, RPS27, WIZ, SRC, NRAS, ARHGAP42, NIPSNAP1, ROCK2, WBP2, NOLC1, AGL, CXCL16, TMEM63A, PSMG3, FDFT1, POLB, DOHH, LRG1, SYNGR1, PUM1, HNRNPR, NFKB2, TGFB2, TUBB6, SNX11, RAB11B, NUBP1, IL6R, ATL2, WDR77, VTI1B, CAMK2G, SSR3, TCEA1, AP1G1, PLXND1, INHBA, PCMTD2, ASB8, SPC24, PURA, SFXN1, CEP57, MICOS13, CDC25A, GPD1L, MYO5A, NUCKS1, S100A11, ABCC2, UTY, VPS4B, NXT1, GAN, PDHX, AHCY, ITGAM, TTC39B, GOLGA4, MKRN2, RAB11FIP2, MAPK1IP1L, GTF3C6, ELOVL5, CHCHD5, BTF3L4, VMA21, CSNK2A1, PTPN4, CBR4, ASH1L, FKBP5, SHMT1, TAGLN2, TP53INP2, USP39, ID2, FARS2, USP9X, MEGF9, BATF2, MRI1, ARID4A, UFC1, TSPAN33, BCLAF1, SLC35B1, LSM14B, GTF3C4, INTS7, VPS52, TRAF4, MAN1A2, MRPS9, CDK13, NAGS, TMEM60, HECTD3, VPS26B, SMARCD2, MT-ND6, PGGT1B, NUCB2, CIAO2B, UBA6, CDK10, EXOSC4, GNAI2, ZBTB20, DKC1, SPI1, ELAC1, ACADM, UBA3, RBL2, MASTL, ATG12, XPOT, DDX21, KLF6, RPL35A, SUOX, ATE1, SKIC8, NDUFS1, HERPUD2, PSAP, BBS4, BAG4, XPO4, SLC39A3, PEX16, GTF2E2, AIM2, ST3GAL5, PTP4A2, PSMD3, RSL1D1, TXNRD2, TP53BP1, BRD3, HELZ, ACSS3, CDK5RAP2, ANKRD28, IL10RA, ACAD10, COMMD3, RASSF8, NBR1, IARS1, PDIA5, KRTCAP2, NHLRC3, PCBD2, R3HDM1, OTUD4, SUPT6H, DLG3, CCNL1, LPGAT1, YTHDF2, STK35, ARPC1B, EXOC3, PLEK, MAML3, LTN1, WDR37, RAB13, NR2C2AP, CYB5B, SCFD1, CAD, RNF213, GPR137B, PPCDC, PLD4, TMED9, CIAPIN1, BOD1, UQCRH, EIF1AD, ZNRF2, RAD21, COMMD9, TMEM109, UBASH3B, MYO10, GCLM, CASP7, CREBBP, COX6B1, EFEMP2, TBCE, SP3, INSR, MIB1, DNAJC16, ABAT, RRAGD, MVP, TNKS, PALLD, SLC16A2, ARB2A, CNOT12, FLI1, CELF1, DDX5, TRIM14, ATP13A2, FAM133B, N4BP2L2, ABCA3, SNAPC2, PLD3, FOXO3, RIPK1, TMX1, TRPM7, TSC22D3, RNPC3, DDX56, CSNK1D, PHAF1, PTPN2, TNFAIP2, IL1R1, OGA, SPPL2A, ZNF292, ACTB, UBR1, DRG2, TES, DDX55, LIN52, NOP10, SNRPB, RALGAPA2, REST, ADAR, HMGB2, TUBD1, SPATS2, CHPF2, PTPRJ, CUL5, PIK3CD, EEF1E1, MSR1, CFAP68, SPECC1, COMMD4, PDCD11, SLX4, AZI2, CD84, TCIRG1, FHL3, SLC37A4, ENOX2, RBP1, C1orf52, RFC1, NUDT12, ABCC10, COL27A1, FGFRL1, PIGO, MED13, ARF6, RPAP2, SERPINB9, CRYL1, EI24, RTN4IP1, DMD, RAPGEF3, ABHD2, EZH2, FTO, MZT2B, FAM114A1, GPR108, RMND1, RPP40, CARD10, SVIL, MAML2, MEX3C, TLN1, FBXW7, LTAP1, ZBTB4, ZNF740, PPIL4, EIF3J, TAOK1, PTPN1, ZNF326, RGS1, MAEA, LGALS3BP, DMWD, PSMC1, USP30, WRN, MRPL36, IFI44, JUN, SLC46A3, CYTH1, ZMYND11, NFATC3, LNX2, HMG20A, ABCC6, GLCE, SP140, ZC3H12C, GPR137, SLC17A5, DDX60, FCHO2, INPP5B, XRCC2, KIF16B, PPFIA1, VAT1, BTC, RNF20, MT-ND4, EML4, SHISA5, MRPL10, PCNA, CLIP1, VMAC, FXN, ERF, TANC1, PIK3R4, TIMP2, IGFBP4, ZNF598, SLCO2B1, SLC25A3, PSMA3, LGALS3, FKTN, PTMA, SNAPC5, THOC7, ZNF787, ARL4C, C2, EML3, SART3, TAF8, PERP, CALN1, EMD, NANP, DIAPH1, NCEH1, MPV17L, NARS1, NDOR1, PDZD11, DYNC1H1, PARP2, CTSB, ZNF324B, SDHB, NFKBIE, LRP6, OVGP1, SRBD1, NDUFA3, TAF10, DNAJC3, GLMN, VPS13C, SF3B3, TAOK3, GUSB, SMG6, NBEAL1, ARHGEF6, LSP1, SKP2, VKORC1, UPF1, CD163, ANXA2, EFR3A, SLC30A1, BOP1, NDUFA6, DNM2, YWHAQ, SLC25A11, RHBDD1, NCKAP1L, CHCHD2, MAP1LC3A, HPRT1, GTF3C3, ZNF777, SERBP1, IP6K1, HIPK2, GTF2B, EIF4E3, EPC2, B4GALT6, AKAP13, CCNY, STK11, ATP11C, FKBP3, PRDM10, TRADD, MYO18A, GSTK1, MKS1, SLC39A14, L2HGDH, VAV1, SOX5, ACAA2, AMZ1, ADSL, C5orf24, SCD, COTL1, CALCOCO1, SPCS1, PPP3CA, HUWE1, GOPC, WNT5B, SRSF7, DAZAP2, RAB22A, PSENEN, SYK, FNBP4, COPS6, RBM39, CANX, ASB3, GIN1, SLC16A1, CSNK2A2, CDC40, TET2, RBBP9, SRP72, PECR, STIM2, VDAC1, NARF, DARS1, CTSD, GALNT6, LYRM2, LUZP1, CNBP, IKZF5, ARL5A, NIBAN1, TRIT1, SMYD5, SOX12, PXMP4, GLUL, PRPF40A, DDX6, GDI2, CORO1C, RPL22L1, ADRA1B, HAX1, CEBPG, COX6A1, SYNCRIP, SERP1, ACAP2, PDGFA, FBXO38, TRHDE, TLK2, PNN, XYLT2, MT-ND1, ERP44, STK10, SMARCA2, FUBP1, CNOT7, DENND1A, CYP7B1, CSF1, ANXA4, CDKN1A, PTPN11, EIF4G3, SCAMP1, DGKD, SLC37A2, TBL2, MRPL13, FXR2, TOPBP1, TRIP11, PRPSAP1, CSF2RB, ZYG11B, DUS4L, MEAF6, MAPK9, WDTC1, TMEM215, SLC25A40, ZBTB6, ZNF76, HCLS1, PLCB2, RPN1, SLC15A4, RNF6, TIMP3, MED22, PPP2R5A, ZC3HAV1, MAGOH, SBF1, SRSF6, KLHL22, TULP4, METTL8, NDUFV1, CAPG, GABARAPL1, MIB2, HIVEP3, PDE7A, PFAS, THSD1, HMGN1, CCDC50, NRN1, ARL13B, PAPSS1, CYRIA, UBA2, IFT52, ACTMAP, PARP3, UBE3A, MSRB2, ZNF764, FAM193B, PHF14, FASTK, TRIO, FBXO11, YES1, SMARCA5, CILK1, KCTD9, SEC61G, EXOSC9, MLLT10, NUDT21, ATF7IP, EDC3, KDM2A, CEP164, MCCC2, PTPRC, PGM3, UBXN2A, SMC3, NIN, SSB, H2AZ2, GNA13, GSK3B, SRR, ALDH9A1, FASTKD1, ZMYM5, HSD17B10, PARVG, MIF4GD, CPSF3, HEATR5B, TIMM9, CYTH4, UPF3A, NDUFAB1, NDUFV3, SYNJ1, KRAS, AKAP7, GDPD1, BAZ2B, MAP4K4, ATP6V1C1, MLH3, HERC6, PCNP, EHBP1, SLC44A1, TMEM161B, FAU, SAC3D1, TEX261, PLD6, MLLT1, ZNFX1, PLEKHM2, BAG5, ISG15, EIF4EBP2, PBX2, UIMC1, DBT, MIA2, CSRP1, JAK1, PRPF8, HINT3, COPE, RPP14, CCT3, ANXA5, PEX11B, CAB39L, LIPT1, KLF12, NOP14, NDRG2, COPS8, BPTF, WDR53, FMR1, UBN2, TUFM, POMT2, LRRFIP1, HMGN2, CRBN, ZHX1, CALD1, EDF1, CHD4, RPL3, CD52, NRBP2, PATL1, GNPDA1, TIMM22, RBM14, BLTP3B, CLU, SF3B2, GYPC, MED13L, RENBP, OSGEPL1, SPRING1, PELP1, SPSB1, ELL2, SMAD7, NOC3L, ALG11
